Paper: PMC12690863
Source: Rummagene, which extracts columns of genes from supplementary tables. Genes are given as human symbols even where the study used another organism, and not in the table's order.

Column: 12929_2025_1199_MOESM3_ESM.xlsx-Tables_S2a-gene
Genes (1042): A2ML1, AADACL3, AADACL4, ABCA4, ABCC6, ABCC8, ABTB2, ACMSD, ACOT1, ACRBP, ACSM5, ACTG2, ACTN2, ACTN3, ACVRL1, ADAM12, ADAM19, ADAMTS3, ADAMTS9, ADAP1, ADCY1, ADCYAP1, ADD2, ADGRB2, ADGRE1, ADGRE3, ADGRF1, ADGRG6, ADH1B, ADH6, ADM2, ADORA3, ADPRHL1, ADTRP, AFF2, AGPAT1, AGTR1, AGXT, AHSP, AICDA, AIFM3, AK5, AKAP19, AKNAD1, ALAS2, ALDH1L1, ALDH3B2, ALKAL1, ALOX15, ALPL, ALPP, AMOT, ANGPT1, ANGPT4, ANKRD18A, ANKRD24, ANKRD33, ANKS1B, ANO3, ANOS1, ANXA8, ANXA8L1, AOC1, APCDD1L, APLNR, APOA1, APOD, AQP10, AQP9, ARHGEF16, ARHGEF4, ARID3A, ARSI, ART4, ARX, ASAP3, ASCL2, ASIC2, ASPHD2, ASPSCR1, ASTL, ATG9B, ATP13A3, ATP1A4, ATP2B2, ATP2C2, ATP6V0A4, ATP6V1B1, AXDND1, BAIAP2L1, BCAR3, BCL2A1, BEAN1, BEGAIN, BGN, BIN2, BIRC7, BLK, BMP8A, BNC1, BRINP2, BZW2, C10orf67, C11orf87, C11orf98, C13orf46, C17orf107, C19orf38, C1QL1, C1QL3, C1QTNF12, C1orf115, C1orf141, C2CD4A, C2orf72, C3orf22, C4BPB, C5orf46, C7, C7orf57, C8B, CA1, CA13, CA2, CABP1, CACNA1A, CACNA1I, CACNG1, CAPN6, CAPSL, CASKIN1, CASQ1, CASQ2, CASTOR1, CBLN1, CCDC33, CCDC73, CCDC92B, CCER2, CCL11, CCL20, CCN4, CCNE1, CCSAP, CD160, CD19, CD1C, CD22, CD274, CD300H, CD79A, CDC42BPG, CDH10, CDH17, CDH23, CDH8, CDKN1C, CEACAM21, CEACAM3, CEACAM8, CECR2, CELA1, CEMIP, CENPX, CERCAM, CERS3, CFAP157, CFAP276, CFAP43, CFAP47, CFAP65, CFAP74, CFP, CHRM5, CHRNE, CHST4, CILP2, CIMIP1, CIMIP5, CKLF-CMTM1, CLCNKA, CLDN10, CLDN19, CLEC4D, CLEC4F, CLIC3, CLIC5, CLMB, CMKLR2, CMTM2, CMTM5, CNGB1, CNTNAP2, CNTNAP3, CNTNAP3C, COCH, COL11A1, COL12A1, COL16A1, COL17A1, COL1A1, COL23A1, COL27A1, COL3A1, COL9A3, CORO6, CPA6, CPB1, CPM, CR2, CRABP1, CRABP2, CRACDL, CRB2, CREB5, CRIPTO, CRISP2, CRISP3, CRP, CRYBG2, CRYGN, CSF2RB, CSRP2, CST11, CST6, CTNND2, CWH43, CX3CR1, CXCR1, CXCR2, CXCR6, CYGB, CYP24A1, CYP3A7, CYP4F3, CYP4Z1, DACT2, DAPP1, DAW1, DCC, DCHS2, DCST2, DDX11, DDX3Y, DDX43, DDX52, DES, DIO2, DISP2, DLEC1, DLK2, DLX3, DLX4, DMC1, DMD, DNAAF1, DNAH11, DNAH12, DNAH6, DNAJC5B, DNASE1L3, DPEP1, DPEP3, DPP10, DPPA4, DQX1, DRC11, DRD1, DSC1, DSG2, DSP, DTX4, DUSP15, DUSP26, DUSP4, DUSP9, EBI3, EDIL3, EDN2, EFNA1, EGLN3, EIF1AY, EIF3C, EIF3CL, ELMO3, ELN, ELOVL2, EMID1, EML6, EN2, ENPP3, ENTPD8, EPB42, EPHA3, EPHB2, EPYC, EQTN, ERBB2, EREG, ERP27, ERVH48-1, ERVMER34-1, ERVV-2, ERVW-1, ESM1, ESX1, ETV4, EVA1A, EXOC3L2, EXOC3L4, EXPH5, EXTL3, EZHIP, F11R, FA2H, FABP3, FABP4, FAM110A, FAM131C, FAM135B, FAM156A, FAM163A, FAM246C, FAM43B, FANCE, FAT1, FAT2, FAT3, FBLN7, FCER2, FCGR3B, FCN1, FCRL1, FCRL2, FCRL3, FCRL5, FCRLA, FFAR2, FGA, FGF10, FGF9, FGFBP1, FGFBP2, FHDC1, FHOD3, FIBIN, FIGLA, FIGN, FIGNL2, FLNC, FLT1, FN1, FOXA2, FPR2, FRAT1, FRRS1L, FSTL3, FUT3, FXYD4, FZD7, GABRQ, GALNT13, GALNT16, GALNT6, GARIN4, GATA1, GATA2, GATA3, GCKR, GCM1, GDF15, GDF3, GDF6, GDPD3, GFI1B, GGT1, GJA5, GJB3, GJB7, GJC2, GKN1, GLIS1, GLYAT, GNG4, GOLGA6L7, GOLGA6L9, GP9, GPC3, GPC4, GPR156, GPR158, GPR32, GPR52, GPR78, GPR82, GPR84, GPRIN2, GPT, GRAMD2A, GREM1, GRHL1, GRHL2, GRIA1, GRIA3, GRIA4, GRIN2D, GRM7, GRPR, GSTA1, GTSF1, GUCA2A, GUCA2B, H3C10, HAP1, HAS3, HBA1, HBA2, HBB, HBD, HBM, HBQ1, HCAR1, HCAR2, HCAR3, HCRTR1, HEATR4, HECW1, HEMGN, HES2, HEXB, HHLA1, HLA-B, HLA-DQB1, HLA-DRB1, HLA-G, HLF, HMCN2, HMGB3, HPGD, HPSE2, HRCT1, HRNR, HS3ST2, HSD3B1, HSPG2, HTR2B, HTR3A, HTR3E, HTRA1, HTRA3, HTRA4, HUNK, HYAL4, IDO2, IFI27, IFIT1B, IGF2, IGF2BP1, IGF2BP2, IGF2BP3, IGSF21, IGSF9, IL17RD, IL17RE, IL1A, IL1B, IL1RAP, IL22RA1, IL36G, IL37, INAVA, INSL6, IRX2, ISM2, ITGA2B, ITGA7, ITGA8, ITGBL1, ITIH5, ITM2B, ITM2C, JCHAIN, JPH2, JPT1, JSRP1, KANK4, KAZALD1, KCNE4, KCNG3, KCNH1, KCNH2, KCNIP4, KCNJ15, KCNJ2, KCNK12, KCNK3, KCNMA1, KCNMB2, KCNN2, KCNQ4, KCNRG, KDELR3, KDM5D, KIF21A, KIF2C, KIF5A, KISS1R, KLF1, KLHL30, KLK11, KLRG2, KRABD1, KRT1, KRT14, KRT17, KRT18, KRT19, KRT5, KRT6A, KRT7, KRT72, KRT73, KRT77, KRT78, KRT8, KRT85, KRT86, L1CAM, L1TD1, LAMA3, LAMC3, LBH, LBP, LCNL1, LDLRAD1, LDLRAD2, LEP, LGALS2, LGI3, LGR5, LGR6, LGSN, LHCGR, LHFPL1, LHX4, LILRB5, LIN28B, LIPG, LMTK3, LOC102723996, LOC102724428, LOC102724594, LOC124903372, LOC730098, LONRF3, LOXL1, LPAR2, LRG1, LRP2, LRRC18, LRRC45, LRRC9, LRRD1, LRRIQ1, LRRN3, LSR, LTF, LVRN, LY6D, LY9, LYPD2, LYZ, MAFA, MAG, MAGEA10, MAGEA11, MAGEA8, MAP2, MAPK8IP2, MARCO, MARF1, MAT1A, MBNL3, MCC, MDFI, MEFV, MEOX1, MEP1A, METTL27, MEX3D, MFAP2, MFAP5, MGARP, MGAT5, MGAT5B, MGP, MINDY4, MISFA, MKRN3, MMP12, MMP15, MMP16, MMP23B, MMP25, MMP9, MNDA, MORN3, MOV10L1, MRAP, MS4A1, MS4A15, MS4A8, MSH4, MSLN, MT1H, MT1X, MUC5AC, MUC5B, MXRA5, MYCL, MYCN, MYH1, MYH4, MYL4, MYO7B, MYOC, MYOZ1, MYT1L, MZB1, N4BP3, NANOS2, NAV1, NAV2, NCF1, NCR2, NCR3LG1, NECTIN4, NEGR1, NELL2, NEURL1, NEXN, NFE2, NGFR, NIBAN3, NIM1K, NIPAL1, NKAIN1, NKAIN3, NKAIN4, NKX3-1, NLGN3, NLRP12, NLRP6, NOG, NOS1, NOS2, NOTUM, NOX1, NPIPB15, NPIPB2, NPNT, NPR3, NPY1R, NR1H4, NRAP, NRGN, NRK, NRXN1, NRXN3, NT5DC2, NTF4, NTRK1, NTRK3, NUSAP1, ODAD1, ODAPH, OLFM4, OLIG3, ONECUT3, OR1E1, OR2W3, OTC, OVOL1, OXTR, P2RX1, P2RX2, P2RX5, P2RX6, P2RY14, PADI2, PADI4, PAGE2B, PAPPA, PAPPA2, PAQR5, PAX5, PBK, PBX4, PCDHA10, PCDHA2, PCDHA5, PCDHA9, PCDHB8, PCSK6, PDCD1LG2, PDE6G, PDIA5, PDLIM3, PDZD7, PDZRN4, PEBP4, PF4, PFKFB4, PGCKA1, PGF, PGLYRP1, PHF24, PHGDH, PHOSPHO1, PHOSPHO2, PI3, PIGR, PIM2, PIPOX, PITX1, PKD1L2, PKP1, PKP2, PKP3, PLA2G2D, PLA2G5, PLAC8, PLCL2, PLEKHG4B, PLEKHG6, PLK2, PLPP2, PLSCR3, PLVAP, PNMA8A, PNMT, PNPLA3, POMC, POMK, POPDC2, POU2AF1, POU2AF2, POU2F2, PPARG, PPBP, PPFIA3, PPFIBP2, PPM1N, PPP2R2C, PRAM1, PRELP, PRG2, PRKAG2, PRKCB, PROK1, PROK2, PROM2, PRRG4, PRRT4, PRSS22, PRSS8, PSG1, PSG2, PSG5, PTCRA, PTGER3, PTGES, PTGS1, PTGS2, PTK2B, PTK7, PTN, PTPN20, PTPRD, PTPRF, PTPRQ, PTX3, PYCR1, QPRT, QSOX1, RAB11FIP3, RAB26, RAB38, RAB3B, RAB44, RAC3, RASGRF2, RBBP8NL, RBFOX3, RBKS, RBM38, RBP5, RCOR2, REEP1, RELL2, REM2, REPS2, RERG, RERGL, RETN, RFPL4B, RGPD2, RGS17, RGS18, RGS7BP, RIMKLA, RIMS4, RIPOR2, RNASE2, RNASE7, RNF223, RP1, RPS4Y1, RRAD, RTN2, RTN4RL2, RUMY2, RUMY3, RUNDC3A, RYR3, S100A12, S100A8, S100A9, S100P, S1PR5, SACK1B, SAG, SAMD11, SBK1, SCARA3, SCGB1D2, SCGB1D4, SCGN, SCN4B, SCN7A, SCN8A, SCN9A, SCNN1G, SCRG1, SCUBE3, SDK2, SEL1L2, SELL, SEMA3G, SEMA6D, SEPTIN3, SERPINA1, SERPINA11, SERPINA5, SERPINB9, SERPINE2, SERTAD4, SERTM2, SFRP1, SFRP2, SGCD, SH2D3A, SH2D5, SH3GL2, SH3TC2, SHISAL2B, SHOX2, SIM1, SIRAL2, SIRPB1, SLAIN1, SLAMF7, SLAMF9, SLC12A3, SLC16A12, SLC16A9, SLC17A8, SLC18A2, SLC1A2, SLC1A6, SLC22A17, SLC23A2, SLC25A18, SLC25A2, SLC25A37, SLC26A2, SLC26A7, SLC26A8, SLC27A6, SLC29A2, SLC2A14, SLC2A7, SLC30A8, SLC35D1, SLC35G2, SLC44A5, SLC4A1, SLC4A10, SLC4A8, SLC5A11, SLC5A12, SLC5A5, SLC6A2, SLC6A4, SLC6A9, SLC7A4, SLC8A2, SLC8A3, SLCO1B3, SLCO2A1, SLIT2, SLITRK4, SMIM1, SMIM43, SNAI1, SNCA, SNTN, SOAT2, SOD3, SOHLH2, SORCS1, SOWAHD, SOX30, SP9, SPATA22, SPATA25, SPEF1, SPINK1, SPINK5, SPOCK3, SSTR1, ST8SIA4, STAB2, STARD10, STK26, STK32A, STMND1, STRIP2, SULT2B1, SUPT4H1, SUSD2, SYNM, SYT12, SYT5, SYT6, SYT8, SYTL1, TAC3, TACR3, TAFA4, TAFA5, TAS1R3, TBX15, TBX20, TBXT, TCEA3, TCF23, TCF7, TCL1A, TCN1, TDRD5, TEKT1, TEKT2, TENT5A, TFAP2A, TGFBR3L, THRB, THSD7B, TINCR, TKTL1, TLE3, TLE6, TMEM158, TMEM184A, TMEM191B, TMEM252, TMEM278, TMEM40, TMEM59L, TMEM71, TMEM72, TMEM74B, TMPRSS6, TMT1B, TNC, TNFRSF10C, TNFRSF11B, TNFRSF13C, TNFSF10, TNFSF11, TNNI2, TP53AIP1, TP73, TRABD2A, TRIM58, TRIM60, TRIM67, TRIM71, TRIML2, TRPM8, TSPAN18, TTR, TUBA3E, TUBAL3, TUBB1, TUBB2A, TUBB4A, TULP2, TYW1B, U2AF1, UCMA, UNC13D, UNC80, UPK1B, UPK3A, USP9Y, UTY, VEPH1, VGLL1, VIPR1, VIT, VNN2, VPREB3, VSTM2L, VWA3B, VWCE, VWDE, WDR86, WNT2B, XAGE2, XAGE3, XCR1, XK, XKRX, YPEL3, ZBBX, ZFY, ZIC2, ZNF683, ZNF730, ZSCAN4, ZYG11A

Column: 12929_2025_1199_MOESM4_ESM.xlsx-Tables_S2b-gene
Genes (1106): A2M, A2ML1, AASS, ABCA13, ABCA8, ABCA9, ABCB4, ABCC9, ABI3, ABI3BP, ABLIM3, ABR, ABTB3, ACE2, ACP7, ADAM12, ADAMDEC1, ADAMTS12, ADAMTS15, ADAMTS2, ADAMTS4, ADAMTS5, ADAMTS6, ADAMTS9, ADCY1, ADCYAP1R1, ADGRF5, ADGRG2, ADGRL3, ADORA3, ADRA2C, ADRB1, ADRB2, ADTRP, AEBP1, AFAP1L1, AGTR2, AIM2, AJAP1, AKAP12, ALDH1A2, ALDH1A3, ALDH3A1, ALDOB, ALKAL2, ALOX5AP, ALOXE3, ALPG, ALPP, AMBP, AMDHD1, AMPH, ANGPT2, ANGPTL2, ANKRD18B, ANKRD65, ANKS1B, ANKS4B, ANOS1, ANPEP, ANXA8, ANXA8L1, AOAH, APCDD1L, APOBEC3D, APOBEC4, APOD, APOE, ARHGAP27, ARHGAP40, ARHGAP9, ARHGEF25, ARL11, ARL14EPL, ARL17A, ARRDC5, ASIP, ASPG, ASPN, ASTN1, ATOH7, ATOH8, ATP10B, ATP1B2, ATP8B2, AXDND1, B3GAT1, BAALC, BACH2, BCL6B, BEAN1, BGN, BHMT, BHMT2, BIN2, BIRC3, BMP3, BNIP5, BPIFA1, BRD2, BTBD18, BTLA, C10orf67, C11orf21, C11orf96, C14orf132, C16orf46, C16orf54, C1QA, C1QB, C1QC, C1QTNF12, C1QTNF4, C1R, C1S, C1orf162, C20orf204, C2CD4A, C3, C3AR1, C3orf85, C5AR1, C6orf118, C7orf57, C8orf74, C8orf89, CA8, CABP7, CACNA1H, CACNA1I, CALCA, CALCB, CALCRL, CALHM5, CALHM6, CALN1, CAPS, CAPSL, CATSPERQ, CCDC141, CCDC178, CCDC184, CCDC187, CCDC62, CCER2, CCL13, CCL20, CCL24, CCL8, CCND2, CCR8, CCRL2, CD14, CD163, CD177, CD200, CD209, CD226, CD248, CD28, CD300E, CD33, CD4, CD40, CD48, CD52, CD53, CD69, CD70, CD83, CD84, CD86, CD8A, CD93, CDA, CDC14C, CDC42EP2, CDH11, CDH13, CDH23, CDHR3, CDK7, CDX1, CDX2, CEACAM5, CEACAM7, CEL, CEMIP, CENPF, CER1, CFAP100, CFAP107, CFAP144, CFAP157, CFAP206, CFAP276, CFAP45, CFAP47, CFAP52, CFAP54, CFAP77, CFAP90, CGA, CGB7, CH25H, CHI3L2, CHRD, CHRDL1, CHRNA10, CHRNA5, CHST11, CHST8, CHSY3, CIDEC, CILP, CIMAP3, CIMIP1, CKMT1A, CLCA2, CLDN5, CLEC10A, CLEC14A, CLEC18A, CLEC2B, CLEC5A, CLIP3, CLMP, CLRN3, CLXN, CMKLR1, CNIH2, CNNM1, CNTN1, CNTN4, COL14A1, COL15A1, COL1A1, COL1A2, COL21A1, COL22A1, COL3A1, COL4A6, COL5A1, COL5A2, COL6A2, COL6A3, COLEC11, COLEC12, COMP, COX7A1, COXFA4L2, CPA4, CPED1, CPS1, CPVL, CPXM1, CPZ, CRIPTO3, CRISPLD1, CRISPLD2, CRLF1, CRP, CRYBB1, CRYGN, CSDC2, CSF1R, CSF2RB, CSF3R, CSNK1A1L, CST1, CST2, CST4, CST5, CST7, CSTA, CTAGE9, CTSE, CTSK, CUZD1, CXCL10, CXCL11, CXCL12, CXCL14, CXCL5, CXCL6, CXCR2, CYBB, CYGB, CYP24A1, CYP27C1, CYP2W1, CYP3A4, CYP3A5, CYP3A7, CYRIA, CYTH4, DAB1, DACH1, DACT3, DAPP1, DCAF8L2, DCHS1, DCN, DDIT4L, DDX11, DEFB4A, DEPDC1, DES, DGKK, DHRS2, DIO2, DIO3, DIPK2B, DISP2, DKK3, DLEU7, DLGAP1, DLL4, DLX3, DMRT1, DNAH12, DNAH5, DNAJC12, DNER, DOCK11, DOCK2, DPEP1, DPEP2, DPT, DPYSL4, DQX1, DRC1, DRC10, DSC3, DUSP15, ECHDC3, ECM1, ECM2, EDIL3, EDNRA, EDNRB, EEF1D, EFCAB8, EFHD1, EFS, EGR2, EIF3C, ELFN1, ELL3, ELMO1, EMCN, EMID1, EMILIN1, ENPEP, ENPP2, ENPP3, EPB41L3, EPHA7, EPYC, ERG, ERV3-1, ERVV-2, EVI2B, EVPLL, EXD1, EXTL1, EYA1, F10, F13A1, F2, F2R, F2RL2, F2RL3, FABP4, FAHD2B, FAM107A, FAM180A, FAM43B, FAP, FAT3, FAXC, FBLN1, FBLN5, FBN1, FBXL7, FBXO17, FCAMR, FCER1G, FCGR2A, FCGR2B, FCGR3A, FCRL2, FCRL5, FCRLA, FERMT3, FGB, FGD5, FGF1, FGF19, FGFBP2, FGL1, FIBCD1, FILIP1L, FKBP10, FLI1, FLRT1, FLT1, FLT4, FMOD, FN1, FNDC4, FOLR2, FOXA1, FOXD4L1, FOXF2, FOXL2, FOXL2NB, FOXS1, FPR3, FREM1, FRG1, FRRS1L, FSCN1, FYB1, GABBR2, GALNT13, GALNT17, GAS1, GAS2L2, GATA5, GATAD2B, GATD3, GBP4, GDF7, GDPD4, GEM, GFUS, GGT5, GGTLC3, GIMAP6, GIMAP7, GIMAP8, GIPC3, GLI1, GLIPR2, GLIS1, GLP1R, GLT1D1, GMFG, GNG2, GNG8, GNGT1, GNLY, GOLGA6L4, GOLGA6L9, GPA33, GPC3, GPC6, GPR141, GPR15LG, GPR171, GPR174, GPR18, GPR34, GPR37L1, GPR82, GPR84, GPR85, GPRIN2, GRAMD2A, GRB14, GRIA1, GRIA3, GRID2, GRIN2A, GRIN3A, GRM2, GSDMD, GTSF1L, GYPC, GZMB, GZMH, H2AC21, H3C1, H3C12, H3C7, H3Y1, HAL, HAND2, HAVCR1, HAVCR2, HCK, HCLS1, HCRTR1, HDAC9, HDX, HEPH, HEY1, HEYL, HGFAC, HHIP, HHIPL2, HIC1, HLA-DMA, HLA-DMB, HLA-DQB1, HLA-DRB1, HLA-G, HLX, HMCN1, HOXA10, HOXA11, HOXA9, HOXC10, HOXC6, HOXC8, HOXD10, HOXD11, HOXD13, HOXD3, HOXD9, HPSE2, HRG, HSD11B1, HSD11B2, HSD17B13, HSD17B14, HSD17B2, HSF2BP, HSPB6, HSPB7, HTR2B, HTR3A, HTR3B, HTRA3, ICAM2, ID1, ID3, IFFO1, IFFO2, IFITM5, IGFBP2, IGFBP5, IGFBP6, IGFBP7, IGFL2, IL13, IL1B, IL21R, IL23R, IL2RB, IL32, IL4I1, INKA1, INMT, INSRR, IRAG1, IRAK2, IRAK3, IRX3, ISLR, ISLR2, ITGAL, ITGAX, ITGB1BP2, ITPK1, ITPRID1, JAM2, JAM3, JCHAIN, KANK4, KCND3, KCNE1, KCNE4, KCNH5, KCNIP1, KCNJ15, KCNJ16, KCNJ8, KCNK12, KCNK2, KCNMB1, KCNMB2, KCNQ3, KCNS1, KCNS2, KCNS3, KCTD16, KIAA1549L, KIF20A, KIF4B, KIT, KLF17, KLK13, KLRC1, KNDC1, KRT13, KRT14, KRT27, KRT36, KRT4, KRT5, KRT6A, KRT6B, KRT81, KRTAP5-7, L1CAM, L3MBTL4, LAMA1, LAMA2, LAMC3, LAMP3, LANCL3, LAPTM5, LCN1, LCN2, LCP1, LCP2, LDB2, LDLRAD3, LDOC1, LEAP2, LEFTY1, LEFTY2, LFNG, LGALS1, LGALS9B, LGALS9C, LGI2, LGR5, LINGO2, LIPH, LIPK, LMOD1, LMTK1, LOC107984365, LOXL3, LPL, LRCOL1, LRRC37A, LRRC37A2, LRRC55, LRRC70, LRRN2, LRRN3, LRRN4CL, LRTM3, LSP1, LTBP2, LUM, LY6D, LY9, LYL1, LYLDT1, LYNX1-SLURP2, LYVE1, LYZL4, LZTS1, MAGEH1, MAGEL2, MAOB, MAP1LC3C, MAP4K1, MAST1, MAT1A, MATK, MATN4, MBOAT7, MCAM, MDGA1, MEDAG, MEI1, MEIS3, MEOX1, METTL24, MFAP4, MGP, MILR1, MINDY4, MLC1, MMP13, MMP17, MMP19, MMP2, MMP20, MMRN2, MOGAT2, MORN5, MOV10L1, MOXD1, MPEG1, MPPED2, MRC1, MRC2, MRGPRF, MS4A6A, MS4A7, MSANTD1, MSI1, MSL3B, MSR1, MSTN, MT1H, MUC13, MUC4, MX2, MXRA8, MYBPH, MYCT1, MYH1, MYL3, MYO1G, MYOM1, MYOM2, MYRFL, NALF1, NAT16, NBEA, NCAM1, NCBP2L, NCKAP1L, NDN, NDP, NEFM, NEGR1, NEIL3, NELL2, NEURL3, NFASC, NID1, NKAIN1, NKAIN4, NKX3-1, NKX6-2, NOMO1, NOMO3, NOS2, NPIPB4, NPIPB7, NRCAM, NRG1, NRROS, NRXN2, NT5C1B, NTRK2, NUDT11, NUF2, NUTM1, NUTM2A, NXNL1, NXPE2, NXPE4, NXPH4, ODAD1, OLFM1, OLFML1, OLFML2A, OLFML2B, OLFML3, OOEP, OR52N2, ORM2, OSR2, OTOF, OXCT2, P2RY14, P3H3, P4HA3, PADI3, PALMD, PAMR1, PAQR8, PCBP3, PCDH17, PCDH18, PCDHA12, PCDHA13, PCDHB15, PCDHB4, PCDHGA5, PCOLCE, PCOLCE2, PDE11A, PDE6G, PDGFRA, PDGFRB, PDPK1, PDPN, PDZK1IP1, PF4V1, PGBDF, PGLYRP4, PGM5, PGR, PI15, PI3, PIF1, PIK3R5, PIK3R6, PKHD1L1, PKIA, PKP1, PLA2G2D, PLA2G4B, PLAT, PLEK, PLEKHH2, PLPP7, PLVAP, PLXDC2, PM20D1, PNMA6A, PODN, POF1B, POLR2J3, POM121L2, POU1F1, POU2F3, POU4F1, PPP1R10, PPP2R2C, PRELP, PRKG2, PRL, PRLR, PROK1, PRR18, PRRX2, PRSS12, PRSS21, PRSS55, PSD, PTGDS, PTN, PTPN7, QPCT, RAMP2, RAMP3, RANBP3L, RASAL3, RASD1, RASGEF1A, RASGRP1, RASGRP2, RASGRP4, RASL11B, RASL12, RASSF10, RBMS3, RCAN2, RCN3, RDH8, RECK, REN, RET, RFTN2, RGS1, RGS2, RGS6, RHCG, RIMS2, RIMS4, RNASE2, RND1, RNF128, RNF182, RNH1, ROBO4, ROPN1B, RORB, RPS6KA6, RRAGD, RSPH4A, RSPO3, S100A2, S100A3, S100A9, S100B, S100G, S1PR3, SAA1, SAA2, SAA4, SAMD11, SAMD3, SAMSN1, SASH3, SCARF2, SCGB1A1, SCGB2A2, SCN1B, SCN2A, SCRT1, SCTR, SCUBE2, SDR16C5, SEMA3E, SEMA6B, SEPTIN3, SERPINA4, SERPINA5, SERPINB3, SERPINB7, SERPINE1, SERPINF1, SFRP1, SGCD, SGSM1, SH3TC2, SHANK1, SHISA3, SIGLEC1, SIGLEC10, SIGLEC12, SIGLEC9, SIRAL2, SKIDA1, SLA, SLAMF7, SLC24A3, SLC25A41, SLC26A4, SLC28A2, SLC2A3, SLC31A2, SLC34A3, SLC35D3, SLC35F3, SLC35G2, SLC37A2, SLC39A5, SLC3A1, SLC44A5, SLC46A2, SLC47A1, SLC47A2, SLC52A1, SLC5A1, SLC67A1, SLC7A5, SLC8A1, SLC9A9, SLCO4C1, SLITRK2, SLURP1, SMIM31, SMIM33, SMIM44, SNAI1, SNAI2, SNCAIP, SNPH, SNX20, SOAT2, SOD2, SOD3, SORCS1, SOX11, SOX18, SOX2, SPAG8, SPARC, SPARCL1, SPI1, SPN, SPOCK1, SPOCK2, SPON2, SPRR1B, SPRR2A, SPRR2D, SPRR3, SPTSSB, SPX, SRGN, SRPX, SRPX2, SRRM3, SRRM4, SSC5D, SSTR1, SSTR3, STAB1, STARD8, STARD9, STMN3, STON1, STX11, SULF1, SVEP1, SYN2, SYNDIG1L, SYNGR3, SYNPO2, SYP, SYT8, SYT9, SYTL2, TAFA5, TAMALIN, TBX2, TCEAL7, TCF4, TDRD12, TDRD5, TEKT1, TEKT2, TEKT3, TENM4, TERT, TEX101, TEX12, TGFBI, THY1, TIFAB, TIMP3, TIPE2, TLR4, TLR8, TM4SF18, TM4SF19, TMEM119, TMEM132C, TMEM163, TMEM171, TMEM176B, TMEM178B, TMEM191C, TMEM200A, TMEM200B, TMEM204, TMEM229B, TMEM255B, TMEM272, TMEM35A, TMEM40, TMEM59L, TMOD1, TMPRSS11A, TMPRSS11B, TMPRSS2, TMSB15A, TNFAIP3, TNFRSF18, TNFRSF8, TNFSF18, TNIP3, TNNI2, TNNT2, TOP2A, TP63, TPO, TPPP3, TRAF3IP3, TREM1, TRIM61, TRO, TROAP, TRPC4, TRPM2, TSHZ3, TSPAN18, TULP1, TWIST2, TYROBP, UCHL1, UGT2B17, UNC5C, UPK2, UPK3A, USH1C, USP2, USP44, VAMP5, VCAM1, VMO1, VNN1, VNN2, VSIG4, VSTM4, VWA3A, VWF, WDR38, WDR81, WFIKKN1, WNT10A, WNT2, WNT5B, WNT6, WT1, XCL1, XDH, ZBBX, ZC3H12D, ZC4H2, ZCCHC24, ZDHHC11B, ZDHHC19, ZEB1, ZG16B, ZNF114, ZNF365, ZNF385B, ZNF683, ZNF835, ZSCAN4
